Source: Rummagene, which extracts columns of genes from supplementary tables. Genes are given as human symbols even where the study used another organism, and not in the table's order.

Genes (31): CEP70 CISD2 DNTT EDARADD ESYT3 FAIM GATA2 IFT80 KDM1B KPNA4 MANBA MUC1 NHLRC1 PIK3CB RFX4 RIC8B SCGN SELP SLC9B1 SMC4 TERT TMEM72 TPMT TRIM46 TRIM59 UBE2D3 ZNF248 ZNF25 ZNF33A ZNF37A ZNF70
Column: pgen.1008104.s015.xlsx-S14_Table-Unnamed_1
Caption: **S14 Table**  Genome-wide significant gene-based results (P<2.809x10-6) obtained by MAGMA gene-based association analyses of Horvath-EAA and Hannum-EAA.(XLSX)  Click here for additional data file

Genes (8): FIRRM NHLRC1 PIK3CB SCGN STXBP4 TERT TPMT ZNF25
Column: pgen.1008104.s006.xlsx-S5_Table-Unnamed_12
Caption: **S5 Table**  Full details of independent variants with a genome-wide significant association (P<5x10-8) with Horvath-based or Hannum-based epigenetic age acceleration, ordered by chromosomal location.(XLSX)  Click here for additional data file

Genes (5): FIRRM PIK3CB SCGN STXBP4 TPMT
Column: pgen.1008104.s013.xlsx-S12_Table-Unnamed_3
Caption: **S12 Table**  Expression quantitative trait loci identified by analysis of independent significant variants for Horvath-EAA and the significance of their expression in the specified tissues.(XLSX)  Click here for additional data file

Genes (13): CEP70 COX11 ESYT3 FAIM FIRRM METTL18 NHLRC1 PIK3CB SCGN SCYL3 SELL TMEM263 TPMT
Column: pgen.1008104.s013.xlsx-S12_Table-Unnamed_4

Genes (14): CARMIL1 FAIM KDM1B KIF13A MTERF2 NHLRC1 PIK3CB SCGN SELL SELP STXBP4 TERT TMEM263 TPMT
Column: pgen.1008104.s011.xlsx-S10_Table-Unnamed_12
Caption: **S10 Table**  Functional annotation of all SNPs in LD (r2≤0.6) with FUMA-identified independent significant SNPs for Horvath-EAA.(XLSX)  Click here for additional data file

Paper: PMC6886870
